Gene lists read by software from the paper's tables and supplementary files (Rummagene). Names were converted to human gene symbols, whatever the organism studied; row order is not kept.

Genes (6): CAT, SOD1, SOD2, GPX1, BAX, BCL2
Column: ijn-12-8085.nxml--Gene
Caption: CYTC. Data were analyzed using the 2−ΔΔCT method. The primers used are listed in **Table 2**  Primers used for polymerase chain reactionSOD1SOD2CATGPX1BAXBCL2CYTC

Paper: PMC5677299
